Paper: PMC13720570
Gene lists read by software from the paper's tables and supplementary files (Rummagene). Names were converted to human gene symbols, whatever the organism studied; row order is not kept.

Column: v1.xml-Table_I-RBP_condensate
Genes (6): ATXN2L, SERBP1, YBX1, LIN28B, RALY, EEF1E1
